Gene lists read by software from the paper's tables and supplementary files (Rummagene). Names were converted to human gene symbols, whatever the organism studied; row order is not kept.

Genes (9): ICAM1, IL4, IL5, IL6, PTGS2, IL13, CCL11, MUC5AC, CCL24
Column: fphar-09-00635.nxml--Gene
Caption: Table **1**  Primers used in real-time PCR analyses of cytokine and chemokine mRNA expressionIL-6CCL11CCL24COX-2iNOSIFN-γIL-4IL-5IL-13ICAM-1Gob5MUC5ACβ-Actin

Paper: PMC6010522
